Paper: PMC10282096
Source: Rummagene, which extracts columns of genes from supplementary tables. Genes are given as human symbols even where the study used another organism, and not in the table's order.

Column: 41467_2023_39038_MOESM6_ESM.xlsx-Figure_1d-Heatmap; 41467_2023_39038_MOESM4_ESM.xlsx-Angiogenesis_upreg-Symbol
Caption: Previous studies have demonstrated that LRRK2 G20**1**  Supplementary Data 1
Genes (46): ACVRL1 ADGRB1 ANGPT4 ANGPTL4 ARHGAP22 ARHGAP24 COL15A1 DCN EPAS1 EREG FGF10 FLT1 GPR4 HMOX1 HOXA3 HOXA5 HOXA7 HOXB3 HSPG2 HTATIP2 ID1 MEIS1 MEOX2 MMP2 NOS3 NPR1 NRP2 NRXN1 PDE3B PROK1 PTGS2 PTPRB RGCC RORA SEMA3E SERPINF1 SHB SOX18 SPINK5 SULF1 TBX1 TEK THBS2 THSD7A VASH1 VEGFD

Column: 41467_2023_39038_MOESM6_ESM.xlsx-Figure_1e-Heatmap; 41467_2023_39038_MOESM4_ESM.xlsx-Inflammation_upreg-Symbol
Caption: Previous studies have demonstrated that LRRK2 G20**1**  Supplementary Data 1
Genes (81): ABCC8 ADM APOL3 AXL BDKRB1 BDKRB2 CASP4 CEBPB CISH CITED1 CXCL1 CXCL12 CXCL2 CXCL6 DCN EDA EREG FGF10 FLRT2 FMO1 FOS GCH1 GPR68 GREM2 HCK HYAL3 IDO1 IGFBP4 IL11RA IL15RA IL17RC IL20RA IL20RB IL6 IL6ST IRAK2 JAK2 JUNB LAT LRRC4C LRRTM1 LTBR LXN LY96 LYN MAOB MGST1 MYD88 NFATC4 OLR1 PENK PLA2G4C PODN PODNL1 PTGER1 PTGER2 PTGER3 PTGFR PTGIR PTGS1 PTGS2 PTPN22 PTX3 RELT RTN4RL1 RTN4RL2 SEMA7A SOCS1 SPHK1 TAC1 TACR1 TNFAIP3 TNFAIP6 TNFRSF11B TNFRSF14 TNFRSF21 TNFRSF8 TPST1 TRIL TRIM6 VCAM1

Column: 41467_2023_39038_MOESM6_ESM.xlsx-Fig1g-Heatmap; 41467_2023_39038_MOESM4_ESM.xlsx-Angiogenesis_downreg-Symbol
Caption: Previous studies have demonstrated that LRRK2 G20**1**  Supplementary Data 1
Genes (24): ADGRG1 APOLD1 COL4A2 COL8A1 EFNA1 EGF EGLN1 ENPP2 EPHA2 IL18 ITGAV JAG1 LIF MFGE8 MYH9 NRCAM PLXND1 RSPO3 SAT1 SERPINE1 SLC12A6 TGFA TGFB2 TSPAN12

Column: 41467_2023_39038_MOESM6_ESM.xlsx-Fig1h-Heatmap; 41467_2023_39038_MOESM4_ESM.xlsx-Cell_adhesion_downreg-Symbol
Caption: Previous studies have demonstrated that LRRK2 G20**1**  Supplementary Data 1
Genes (49): ABL2 ADGRG1 AFDN APC APLP1 ARHGAP5 BCAM BOC CD36 CDH2 CDH6 CDHR5 CERCAM CHST10 CLDN10 COL19A1 COL4A3 COL8A1 DSC2 EFNB2 ERBIN FER GNE HMCN2 IGFBP7 ITGA10 ITGA3 ITGA7 ITGAV ITGB3 ITGB4 ITGB8 L1CAM LPP MFGE8 MSLN NEDD9 NLGN4X PCDH17 PCDHA11 PCDHB15 PTPRF SELPLG SORBS1 SORBS2 SPP1 THBS3 TLN2 VCL

Column: 41467_2023_39038_MOESM6_ESM.xlsx-Fig_2b-Unnamed_0
Genes (9): ABCB1 CDH5 CLDN5 GLUD1 OCLN SOX17 TEK TJP1 VWF

Column: 41467_2023_39038_MOESM6_ESM.xlsx-Fig4b-Unnamed_0
Genes (5): CXCL8 ICAM1 IL6 NLRP3 VCAM1

Column: 41467_2023_39038_MOESM6_ESM.xlsx-Fig5a-Unnamed_0
Genes (29): ATF1 ATF2 ATF4 CREB1 CREB3 CREB5 DDIT3 ELK1 ELK4 FOS HESX1 JUN JUND KLF6 MAX MECOM MEF2C MYC NFATC1 NFATC3 NFKB1 NFKB2 NR4A1 RELA RELB SMAD4 SOX9 SRF TP53

Column: 41467_2023_39038_MOESM6_ESM.xlsx-Suppl_Fig1-Unnamed_0
Genes (17): ANXA1 ANXA2 CD44 CD59 GLUD1 GSTA4 IGFBP7 MGLL NEUROD1 RBFOX3 S100A16 S100A6 SYN1 SYP TAGLN TIMP1 VIM

Column: 41467_2023_39038_MOESM6_ESM.xlsx-Suppl_Fig2b-Unnamed_0
Genes (18): C3 CD4 CD8A CSF3 DLK1 EPHB6 EPO ID3 IL6 ITGAL JAK2 KNG1 MECOM NOS3 PRKG2 PRSS2 PTPN6 VCAM1

Column: 41467_2023_39038_MOESM6_ESM.xlsx-Suppl_Fig4a-Unnamed_0
Genes (5): CDH1 CDH3 CLDN4 EPCAM ERBB3

Column: 41467_2023_39038_MOESM6_ESM.xlsx-Suppl_Fig6-Unnamed_0
Genes (13): AMIGO2 ASPG FBLN5 FKBP5 GBP2 HSBP1 LCN2 OSMR PTGS2 PTX3 SERPING1 SLC10A6 SRGN

Column: 41467_2023_39038_MOESM1_ESM.pdf-5-Gene
Caption: Previous studies have demonstrated that LRRK2 G20**1**  Supplementary Information
Genes (37): ABCB1 AMIGO2 ASPG CDH1 CDH3 CDH5 CLDN4 CLDN5 CXCL8 EPCAM ERBB3 ESRP1 FBLN5 FKBP5 GBP2 GLUD1 HSBP1 ICAM1 IL6 KDR LCN2 NLRP3 OCLN OSMR PECAM1 PTGS2 PTX3 SERPING1 SLC10A6 SLC2A1 SOX17 SOX9 SRGN TEK TJP1 VCAM1 VWF

Column: 41467_2023_39038_MOESM4_ESM.xlsx-All_genes_Downregulated-ENSG00000223654
Caption: Previous studies have demonstrated that LRRK2 G20**1**  Supplementary Data 1
Genes (1796): A4GALT ABCA1 ABCA3 ABCA4 ABCA5 ABCB5 ABCB7 ABCC3 ABCD1 ABHD2 ABL2 ABLIM1 ACADL ACAT2 ACOT12 ACOT7 ACOX1 ACOX3 ACSM2B ACTA1 ACTA2 ACTC1 ACTG2 ACTR3B ACTR8 ACYP1 ADAM19 ADAM21 ADAM22 ADAM33 ADAMTS16 ADAMTS3 ADAMTS8 ADAMTSL3 ADCK1 ADCY4 ADCY8 ADGRA1 ADGRA2 ADGRB3 ADGRG1 ADGRL3 ADRA1B AFDN AFG2A AGAP9 AGMO AGO3 AGRN AGT AHCYL2 AHI1 AHNAK2 AIF1L AK4 AK5 AKAP12 AKAP14 AKAP17A AKAP7 AKR1C1 AKR1C2 AKR1C3 ALCAM ALDH1A1 ALDH1B1 ALDH1L1 ALDH4A1 ALG10 ALK ALS2 ALYREF AMOT ANAPC15 ANG ANGPT1 ANGPTL4 ANK1 ANKDD1A ANKRD1 ANKRD13A ANKRD26 ANKRD29 ANKRD44 ANKRD49 ANKRD52 ANO4 ANXA3 AOPEP AP1G1 AP1S3 APBA2 APBB2 APC APCDD1 APELA APLP1 APOD APOE APOL4 APOLD1 APPL2 ARAP2 ARFGEF3 ARHGAP11A ARHGAP11B ARHGAP15 ARHGAP5 ARHGEF1 ARHGEF26 ARHGEF38 ARHGEF39 ARIH1 ARK2N ARL17A ARL4A ARMC10 ARMCX6 ARMH1 ARMH4 ARPP19 ARPP21 ARSJ ASB18 ASB9 ASPN ASTE1 ASXL1 ATAD5 ATL2 ATP11B ATP11C ATP13A2 ATP2B2 ATP6V0A2 ATP6V0E2 ATP6V1E2 ATP8B2 ATXN1L AXDND1 AXIN2 B3GALT2 BAALC BACE2 BACH2 BAG1 BASP1 BAZ2B BCAM BCDIN3D BCKDHB BCL2 BCL2L11 BCL6 BCLAF1 BCR BDH1 BICD1 BID BIRC3 BLACAT1 BLM BLOC1S4 BLTP2 BMP3 BMP8A BMPR1B BNIP3 BOC BOK BPGM BRCA1 BRD10 BRD4 BRI3BP BRIP1 BTG1 C11orf87 C12orf60 C17orf75 C1QL2 C1QTNF12 C1QTNF2 C1QTNF6 C1QTNF9B C1R C1orf115 C1orf198 C1orf226 C22orf23 C2CD3 C5AR2 C5orf34 C5orf46 C7orf57 C8orf34 C8orf88 C9orf40 CA2 CA3 CABP7 CACHD1 CACNA2D2 CACNB1 CADM1 CADPS CALD1 CALY CAMK1D CAMSAP1 CAP1 CAPRIN2 CAPS2 CARD10 CASP1 CASP6 CASP8AP2 CASZ1 CAT CAVIN2 CBFA2T2 CBL CBLN2 CBR4 CC2D1B CCDC102B CCDC121 CCDC144A CCDC152 CCDC159 CCDC160 CCDC184 CCDC188 CCDC190 CCDC191 CCDC40 CCDC66 CCDC68 CCDC81 CCDC85C CCDC88C CCDC97 CCL16 CCL2 CCNA1 CCNJL CCNL1 CCR10 CCT6B CD180 CD200 CD247 CD274 CD28 CD2AP CD302 CD36 CD83 CD93 CDC42BPA CDC42BPB CDCA3 CDH10 CDH2 CDH6 CDH8 CDHR5 CDIN1 CDIP1 CDK12 CDK16 CDK19 CDK6 CDK9 CDKL5 CDKN2B CDS2 CDT1 CELF2 CELSR1 CELSR2 CEMIP2 CENPA CENPI CENPK CENPM CENPQ CEP20 CEP85L CERCAM CERS6 CFAP141 CFAP46 CFAP52 CFAP99 CHAF1A CHD6 CHMP4C CHN1 CHRNA1 CHRNA5 CHRNB1 CHST10 CHST14 CHST15 CHST3 CHST7 CHST8 CHTF18 CILP CKB CLDN1 CLDN10 CLDN4 CLDN5 CLEC19A CLHC1 CLPB CLSPN CLSTN2 CLTCL1 CLU CLXN CMIP CMTR2 CNKSR3 CNN1 CNN3 CNOT11 CNOT2 CNOT6 CNPY4 CNRIP1 CNTRL COBLL1 COCH COG7 COL11A1 COL11A2 COL19A1 COL1A2 COL21A1 COL26A1 COL27A1 COL4A1 COL4A2 COL4A3 COL4A4 COL8A1 COL9A2 COLGALT2 COPG2 COQ5 CORO2A CORO2B COX18 COXFA4L3 CPAP CPE CPNE4 CPNE9 CPS1 CPXM1 CREB5 CRELD1 CRH CRHBP CRIP2 CRISPLD1 CRMP1 CRTAC1 CRX CRYAB CRYBA4 CRYM CRYZ CSDC2 CSGALNACT1 CSNK1G1 CSPG5 CSRNP3 CSRP1 CSRP2 CST6 CTDSP2 CTHRC1 CTPS1 CTPS2 CTRB2 CTSO CTTNBP2NL CUL5 CXCL12 CXCR4 CYB5R4 CYFIP2 CYP2U1 CYRIA CYSRT1 CYSTM1 CYTL1 DAB1 DAPK1 DBNDD1 DCAF12L2 DCAF17 DCAF8 DCBLD2 DCDC2 DCP2 DDA1 DDTL DENND1A DENND5B DEPDC7 DES DEUP1 DGKI DHPS DHTKD1 DHX36 DHX58 DIP2C DIRAS2 DIRAS3 DISP2 DIXDC1 DLG1 DLG2 DLGAP3 DLK1 DMD DMRTA2 DMWD DNA2 DNAH12 DNAH5 DNAH8 DNAJB12 DNAJB2 DNAJB4 DNAJB5 DNAJC11 DNAJC12 DNAJC13 DNAJC18 DNAJC28 DNMT3B DOCK3 DOK5 DOK7 DONSON DOP1B DPH6 DPP10 DPYSL3 DRC1 DSC2 DSCC1 DSE DTNB DTNBP1 DTX1 DUS3L DUSP1 DUSP16 DUSP8 DYNC1I1 DYNLT5 DYRK1A DYSF DZIP1 DZIP1L DZIP3 EBF1 ECE1 ECI2 ECRG4 EDIL3 EDN1 EDN2 EEF1A2 EFCAB7 EFL1 EFNA1 EFNB2 EGF EGFLAM EGLN1 EGR2 EHD4 EID2 ELOVL7 EML1 ENAH ENC1 ENO2 ENPP2 ENTREP1 EP300 EPDR1 EPHA2 EPHA3 EPHA7 EPHB2 EPHB3 EPHX4 EPN2 EPPK1 ERBIN ERRFI1 ESPN ETFBKMT ETV6 EVA1C EXTL1 EYA4 EZH2 EZR F2R FABP3 FADS1 FADS2 FADS3 FAM131B FAM135A FAM13A FAM13C FAM151B FAM156A FAM169A FAM171B FAM193A FAM204A FAM20A FAM241B FAM47E-STBD1 FAM81B FAM90A1 FANCB FANCE FANCG FAT3 FAXC FBH1 FBLIM1 FBLN5 FBXL2 FBXW10B FBXW4 FCF1 FCN3 FCSK FER FEZ2 FGF11 FGF7 FGFRL1 FGL2 FHDC1 FHIP1A FIG4 FILIP1L FKBP1B FKBP5 FKBPL FLVCR2 FNBP1L FOLR1 FOXK2 FOXO1 FOXS1 FPGT FRMD4A FRMD5 FRMPD3 FRYL FRZB FSD1 FSIP1 FSIP2 FSTL3 FSTL4 FUCA1 FUOM FYN FZD1 FZD5 GABBR2 GABRG3 GAD1 GADD45G GAL3ST3 GALNT1 GALNT13 GALR1 GANC GASK1B GATAD1 GATAD2B GATB GCA GCH1 GCNT1 GDF10 GDF6 GFRA1 GGH GIN1 GINS2 GJB2 GK GLB1L GLIPR1 GMNN GNAO1 GNAZ GNB2 GNE GOLGA2 GOLGA3 GOLGA8A GPATCH3 GPC1 GPC4 GPKOW GPM6B GPN1 GPN2 GPNMB GPR132 GPR155 GPR158 GPR173 GPR18 GPRC5B GRAMD1A GRB10 GREP1 GRIA1 GRIA2 GRIA4 GRID2 GRIK5 GRK2 GRM5 GSDMB GSTO2 GSTZ1 GTF2F2 GTF2H2 GTF2H4 GTSE1 GUCY1B1 GULP1 H1-2 H2AC15 H2BC7 H3C10 H3C6 HACD2 HADH HAGH HAPLN3 HAS2 HAUS2 HBEGF HCFC2 HCK HCN1 HDAC10 HDAC5 HDAC9 HDGFL2 HDGFL3 HEATR6 HECW1 HEG1 HERC3 HES6 HESX1 HHAT HHIP HID1 HIPK2 HIRIP3 HLA-DRB1 HLA-E HMCN2 HMGB3 HMGCLL1 HMGCS1 HMX2 HMX3 HOGA1 HOMER1 HOMER2 HPGD HRCT1 HS3ST2 HS3ST5 HSPA12A HSPB1 HTR1D HTR2A HTRA1 HYAL3 IAH1 ICE1 IDH1 IDI1 IDNK IDO1 IFFO2 IFI27 IFI44 IFI44L IFI6 IFITM10 IFT38 IFT70A IGDCC4 IGF1R IGF2 IGF2BP3 IGFBP1 IGFBP2 IGFBP5 IGFBP7 IGFL3 IGFL4 IGSF1 IGSF8 IHO1 IKBKB IKZF2 IKZF3 IL12A IL17RD IL18 IL31RA IL32 IL34 IL7R ILDR2 INAFM2 ING2 ING3 INHBB INKA2 INO80C INSIG1 INTU IQCJ-SCHIP1 IQGAP2 IRF3 IRX2 ISG15 ISY1-RAB43 ITCH ITGA1 ITGA10 ITGA3 ITGA7 ITGAV ITGB3 ITGB4 ITGB8 IZUMO4 JAG1 JAG2 JAM2 JAM3 JARID2 JPT2 JUP KALRN KANSL1L KANSL3 KAT8 KATNAL1 KBTBD11 KCNA7 KCNB1 KCNE1 KCNH7 KCNIP1 KCNJ13 KCNJ16 KCNK2 KCNMA1 KCNN4 KCNT2 KCTD11 KCTD4 KCTD7 KDM3A KIAA0040 KIAA0232 KIAA0319L KIAA0513 KIAA0825 KIAA1549 KIAA1671 KIAA1958 KIF13B KIF15 KIF1A KIF3C KIF5A KIF5B KIF7 KITLG KL KLF13 KLHL13 KLHL18 KLHL2 KLHL30 KLHL4 KLHL5 KLHL7 KMT5B KRABD2 KRABD3 KREMEN1 KRT14 KRT17 KRT7 KRT80 KRT81 KTN1 L1CAM L2HGDH L3MBTL2 LAMA5 LAMP2 LANCL1 LANCL2 LARGE1 LARP1B LARP4 LBH LBR LCORL LEMD2 LENG8 LFNG LGALSL LHX2 LHX4 LHX8 LHX9 LIF LIMCH1 LIMK2 LIMS1 LIN9 LIPH LMBRD2 LMNB1 LMO1 LMOD1 LOC102724200 LOC102724560 LOXL1 LOXL4 LPCAT2 LPP LRATD1 LRATD2 LRIF1 LRP6 LRR1 LRRC1 LRRC17 LRRC7 LRRC75B LRRC8A LRRC8B LRRFIP1 LRRIQ1 LRRN3 LRRTM2 LRRTM3 LSAMP LSM11 LSR LTK LUZP1 LUZP2 LYPD6 MAB21L1 MACF1 MAEL MAGEE2 MAGEH1 MAGI2 MAK MAK16 MALT1 MAMDC2 MAML1 MAMSTR MANEAL MAP1B MAP3K2 MAP3K9 MAP4K3 MAP6 MAPKAP1 MARCHF1 MARCHF10 MARCHF9 MARCKS MARK3 MARVELD3 MASTL MATCAP1 MATCAP2 MBD2 MBD5 MBD6 MBNL1 MBOAT1 MCAM MCF2L MCM5 MCM7 MCTP1 MCU MCUB MDK MEF2C MEGF10 MEIS2 MEIS3 MEOX2 MEX3D MFAP3L MFAP5 MFGE8 MFHAS1 MFSD2A MFSD6 MGAM MGAT5 MGAT5B MGMT MGP MIA MIA3 MICAL2 MICAL3 MICALL1 MICU3 MIMS2 MINDY2 MIS18A MKI67 MKLN1 MLLT11 MMP15 MMP24 MMP28 MNMIP1 MOB1B MOCOS MOK MPP2 MR1 MRAS MRPL33 MRPS18B MRTFB MSANTD4 MSI2 MSLN MSRB1 MSTN MSX2 MTA1 MTCL1 MTHFSD MTMR2 MTMR4 MTRR MTUS2 MX1 MXRA5 MYBL2 MYBPC2 MYEF2 MYH10 MYH11 MYH3 MYH7 MYH9 MYL11 MYLK MYORG NACC2 NALCN NAPA NAPG NCAM1 NCEH1 NCKAP1L NCOA7 NECAB1 NEDD4L NEDD9 NEFL NEFM NEK4 NEMP1 NES NEXN NF2 NFASC NFATC4 NFE2L3 NFIB NFIL3 NFKB1 NFS1 NHERF1 NHSL3 NIN NIPA1 NIPAL3 NIPBL NIPSNAP3B NKAIN2 NKX2-1 NKX2-2 NLE1 NLGN4X NLK NOC3L NOCT NOL3 NOS1AP NOTCH1 NOTCH3 NOVA2 NPAS3 NPAT NPL NPPB NRBP2 NRCAM NRG1 NRG3 NRIP1 NRIP2 NSG1 NSMCE3 NSUN3 NSUN4 NSUN6 NT5DC2 NT5DC3 NTF3 NTM NTN1 NTRK3 NTS NUAK2 NUDT8 NUP210 NUPR1 NXN NXT2 NYAP2 OASL OAZ2 OCA2 OCIAD2 ODAPH OGN OMD OR2I1 OSBP2 OSBPL6 OSR2 OSTM1 OTUB2 OTUD4 OTX2 OXCT1 OXSR1 OXTR P3R3URF-PIK3R3 PACC1 PADI2 PAK1 PAK3 PALLD PALMD PAM PAN2 PANK2 PAPLN PAQR4 PARD3B PATJ PATL2 PAWR PAX6 PAX9 PAXIP1 PBX3 PCDH1 PCDH17 PCDH18 PCDH7 PCDHA11 PCDHB14 PCDHB15 PCDHB5 PCLAF PCLO PCNX1 PCSK6 PDE11A PDE1C PDE2A PDE4D PDGFB PDGFC PDLIM4 PDLIM5 PDZD8 PEX5L PFKFB4 PFKP PGM2 PGM2L1 PHACTR4 PHAF1 PHF14 PHLDB2 PHLPP1 PHRF1 PHTF1 PIANP PIAS1 PICALM PICK1 PIDD1 PIK3AP1 PIK3CD PIK3R1 PIMREG PIPOX PKMYT1 PKNOX2 PLA2R1 PLAU PLCB4 PLCE1 PLCH2 PLEKHB2 PLEKHG2 PLEKHG5 PLEKHH2 PLEKHH3 PLEKHO1 PLK2 PLN PLPPR4 PLPPR5 PLS1 PLXDC2 PLXNA3 PLXNB3 PLXND1 PMEPA1 PMF1-BGLAP PNCK PNMA8C PNPLA3 PNPO POFUT3 POLA2 POLD3 POLR3A POP1 POPDC1 PORCN POSTN POTEF POU3F2 POU3F4 POU6F1 PPA1 PPFIA4 PPL PPM1B PPM1H PPME1 PPP1R14B PPP1R14C PPP1R9A PPP4R3A PRC1 PRDM1 PRDM16 PRDM2 PREX1 PRICKLE2 PRKAA2 PRKAB1 PRKCZ PROM1 PRPS2 PRR5L PRSS12 PRSS23 PRSS27 PRSS35 PRUNE2 PRXL2A PSD2 PSIP1 PSMC3IP PSORS1C1 PTBP2 PTGES3L PTPRE PTPRF PTPRH PTPRJ PTPRN2 PTPRO PURG PWWP2A PXMP2 PXYLP1 QSOX2 RAB11FIP1 RAB11FIP2 RAB21 RAB23 RAB26 RAB37 RAB6B RABL2A RABL3 RAD23B RAD51 RAD51AP1 RADIL RALGAPA1 RALGPS1 RANBP3 RAP1GAP2 RAP2A RAPH1 RASAL2 RASGEF1B RASGRF2 RASSF2 RASSF3 RASSF4 RASSF7 RASSF8 RB1CC1 RBBP6 RBM14-RBM4 RBM23 RBM26 RBM38 RBM43 RBM44 RBM47 RBMS1 RBP1 RBPMS2 RCC1L RDH5 REC8 REEP1 REEP2 RELT REPS1 RETREG1 REV1 RFC3 RFC4 RFC5 RFX4 RGL1 RGS13 RGS16 RGS2 RGS8 RHOBTB1 RHOBTB3 RHOH RHOQ RHPN2 RICTOR RIGI RIMOC1 RIMS1 RIPK1 RIPOR2 RIT1 RMI2 RNF103 RNF130 RNF150 RNF157 RNF167 RNF187 RNF19A RNF217 RNF38 RNFT1 ROBO2 ROR2 RORB RP1L1 RPE65 RPL3L RPL9 RPRM RPS6KA2 RPS6KA5 RRM2 RRM2B RRP15 RSPO3 RTL8B RUNDC1 RUNDC3A RUNX2 RUSC2 RYR2 RYR3 S100A16 S100A2 S100A4 S100PBP SACS SAG SALL1 SALL2 SALL4 SAMD14 SAMD15 SAMD4B SAMD5 SAMD9L SANBR SAP30 SART1 SASH1 SAT1 SATB1 SATL1 SAV1 SAXO2 SBK2 SCAI SCD SCD5 SCHIP1 SCLT1 SCN4B SCNN1B SCNN1G SCRG1 SCRN3 SCT SCUBE2 SCUBE3 SCX SDC1 SDC2 SDC3 SDHAF4 SEC14L2 SELENOW SELPLG SEMA3A SEMA3B SEMA3E SEMA3F SEMA4C SEMA4F SEMA5A SEMA6D SEPHS1 SEPTIN6 SERGEF SERINC2 SERPINE1 SERPINI2 SERTM1 SESN1 SESN3 SETD5 SETDB1 SEZ6 SFMBT1 SFMBT2 SFRP4 SGCE SGO1 SH3GL2 SH3RF2 SHB SHC4 SHISA9 SHPRH SHROOM3 SHROOM4 SHTN1 SIM1 SIMC1 SIN3A SIPA1L1 SIPA1L2 SIX3 SLC10A4 SLC12A2 SLC12A6 SLC15A1 SLC16A12 SLC16A7 SLC17A8 SLC19A3 SLC1A4 SLC20A2 SLC24A3 SLC25A4 SLC2A1 SLC2A10 SLC2A8 SLC35F1 SLC35F2 SLC38A3 SLC38A4 SLC44A5 SLC45A1 SLC46A1 SLC46A3 SLC49A4 SLC5A7 SLC60A1 SLC6A6 SLC8A2 SLC9A8 SLF2 SLIT3 SLITRK2 SLITRK6 SLN SLX1B SMARCAD1 SMC1A SMCHD1 SMG6 SMIM10L2A SMIM5 SNRNP48 SNRPN SNTB2 SNX16 SNX25 SNX30 SORBS1 SORBS2 SORCS3 SORT1 SOSTDC1 SOX2 SOX4 SOX5 SOX8 SPAAR SPAG17 SPAG9 SPATA17 SPATA24 SPATS2L SPDL1 SPECC1 SPEG SPINK9 SPIRE1 SPOCD1 SPOCK1 SPP1 SPRED3 SPTBN5 SPTY2D1 SREBF2 SRGAP1 SRSF1 SRSF8 SSBP2 ST6GALNAC3 ST7L ST8SIA2 STAMBP STARD13 STARD4 STAT5B STEAP3 STK17A STK32A STK38L STOML3 STPG4 STRBP STRN STX1B STX2 STXBP4 STXBP5 SULF1 SULT1C4 SVIL SYNGR2 SYNGR3 SYNM SYNPO2L SYT1 SYTL2 TACC1 TAFA1 TAFA5 TAGLN TANC1 TANC2 TAOK3 TAPBP TBC1D22A TBC1D8 TBX2 TCEAL7 TCERG1 TCF4 TCP11L1 TCTN2 TDG TDRD3 TDRD7 TDRKH TECPR1 TEDC1 TEKT1 TEKTIP1 TENM2 TENM3 TENT5A TENT5B TESC TESK1 TET3 TFAP2C TGFA TGFB2 TGFBR1 TGM1 TH THBS3 THUMPD2 TK1 TLK1 TLL1 TLL2 TLN2 TLR4 TM4SF1 TM6SF1 TMBIM6 TMC7 TMC8 TMCC1 TMCC2 TMED8 TMEFF2 TMEM102 TMEM123 TMEM150C TMEM151A TMEM168 TMEM169 TMEM170B TMEM178A TMEM178B TMEM186 TMEM38A TMEM59L TMEM67 TMPPE TMPRSS7 TMT1B TNFRSF10C TNKS TNNC1 TNPO2 TNRC6B TOGARAM1 TOM1L1 TOM1L2 TOP2B TOX TOX3 TPD52L1 TPH1 TPM1 TPM2 TPPP TPST2 TRIM14 TRIM16 TRIM36 TRIM46 TRIM56 TRIM73 TRIM9 TRMT44 TRPC3 TRPC5 TRPM7 TRUB1 TSLP TSNAXIP1 TSPAN12 TSPAN13 TSPAN18 TSPAN2 TSPAN9 TSTD1 TTBK1 TTC7B TTC9 TTLL7 TTPA TTR TUBA1A TUBA4A TUBB2B TUBB4A TUBGCP4 TUFT1 TXNRD2 TYW2 TYW3 UBA6 UBASH3B UBE2H UBN1 UBN2 UBOX5 UBR2 UBTD2 UCHL1 UCP2 UFL1 UGT8 UHMK1 ULBP2 ULK2 ULK4 UNC13A UNC13B UNC5C UNKL UPK3BL1 UPRT UQCC6 URI1 USP35 USP44 USP46 USP6NL UST UTP14C VASH2 VASP VCL VCPKMT VEGFD VGLL4 VLDLR VMAC VPS13B VPS53 VPS54 VPS8 VSTM2L VWA1 VWA5B2 WAPL WASF3 WDHD1 WDR1 WDR5B WDR62 WDR7 WDR72 WDR82 WDSUB1 WEE1 WFDC1 WFDC3 WNK1 WNT11 WNT2 WNT8B WNT9A XIAP XKR6 XPC XPNPEP3 XPO7 YJEFN3 ZBED3 ZBED5 ZBTB18 ZBTB22 ZBTB3 ZBTB46 ZC2HC1C ZC3H12A ZDHHC2 ZDHHC7 ZEB1 ZFAND2A ZFAT ZFHX3 ZFP28 ZGLP1 ZIC3 ZMYND10 ZMYND19 ZNF14 ZNF177 ZNF180 ZNF2 ZNF221 ZNF235 ZNF250 ZNF273 ZNF280D ZNF318 ZNF326 ZNF365 ZNF383 ZNF385B ZNF395 ZNF396 ZNF404 ZNF417 ZNF431 ZNF462 ZNF467 ZNF48 ZNF493 ZNF507 ZNF517 ZNF552 ZNF559 ZNF561 ZNF568 ZNF620 ZNF626 ZNF66 ZNF672 ZNF680 ZNF699 ZNF714 ZNF716 ZNF726 ZNF736 ZNF761 ZNF772 ZNF774 ZNF776 ZNF789 ZNF814 ZNF827 ZNF875 ZNRF3 ZRANB3 ZSCAN26 ZSCAN32 ZSWIM4 ZXDA

Column: 41467_2023_39038_MOESM4_ESM.xlsx-All_genes_Upregulated-ENSG00000177426
Caption: Previous studies have demonstrated that LRRK2 G20**1**  Supplementary Data 1
Genes (1808): A4GALT AARD ABCA13 ABCA3 ABCA5 ABCA6 ABCA7 ABCA9 ABCB7 ABCC4 ABCC8 ABCC9 ABCD4 ABHD12B ABL2 ABO ABTB2 ABTB3 ACAN ACKR4 ACOT11 ACP3 ACP5 ACSS1 ACVRL1 ADA2 ADAM19 ADAM33 ADAMTS20 ADAMTS4 ADAMTS5 ADAMTS6 ADAMTS9 ADAMTSL1 ADCY3 ADCY4 ADGRA2 ADGRB1 ADGRD1 ADGRL3 ADH1B ADI1 ADIRF ADM ADM5 ADRA2A ADSS1 AEBP1 AGAP4 AGMAT AGMO AGPAT2 AGPAT3 AGPAT5 AGTPBP1 AHDC1 AK5 AKAP10 AKAP11 AKAP14 AKNA AKNAD1 AKR1C1 AKR1C2 AKR1C3 ALDH1A1 ALDH1A3 ALDH1L1 ALDH2 ALG12 ALOX5AP ALPK1 ALX3 ALX4 AMD1 AMH AMOT AMPD2 AMPD3 ANAPC2 ANGEL1 ANGPT4 ANGPTL4 ANKDD1B ANKRD1 ANKRD18A ANKRD18B ANKRD22 ANKRD27 ANKRD29 ANKRD30B ANKRD35 ANKRD39 ANTXR1 ANTXR2 ANXA8 AP1AR APCDD1 APLNR APOBEC3D APOD APOL3 APOL4 APPL2 AQP11 AQR ARAP1 ARHGAP20 ARHGAP22 ARHGAP23 ARHGAP24 ARHGAP28 ARHGAP44 ARID3A ARID3C ARL4C ARL6 ARMC3 ARMCX1 ARMCX5 ARRDC4 ARSI ART5 ARX ASB4 ASF1B ASL ASPA ASXL3 ATAD2 ATF5 ATG10 ATL1 ATP1B1 ATP2A3 ATP2B1 ATP6V1B1 ATP6V1E2 ATP7B ATP8A2 ATP8B2 ATP8B4 ATPAF2 AURKA AURKB AVPI1 AXL B3GAT2 B3GNT5 B3GNT9 BAIAP2L2 BATF3 BBS1 BCAR3 BCAS1 BCHE BCS1L BDKRB1 BDKRB2 BDNF BEND5 BEST1 BEX5 BFSP1 BHLHE22 BHMT2 BICC1 BIRC5 BMPER BOP1 BRCA1 BRD1 BRWD3 BTBD1 BTBD3 BTG1 BTN3A3 BUB1B C10orf143 C11orf87 C11orf96 C12orf56 C13orf42 C15orf61 C17orf67 C1GALT1 C1QTNF1 C1QTNF12 C1QTNF2 C1QTNF5 C1QTNF6 C1QTNF7 C1R C1S C1orf167 C1orf216 C1orf50 C2 C22orf23 C2orf69 C2orf80 C3orf80 C8orf34 CA12 CABLES1 CACNA1C CACNA1G CACNA2D1 CAD CALCB CALHM2 CALN1 CAMK1G CAMSAP2 CAMTA2 CAPN6 CARD19 CARD6 CARS1 CARS2 CASP10 CASP4 CASS4 CBLN2 CBLN3 CBR1 CBX7 CBX8 CCDC126 CCDC141 CCDC148 CCDC157 CCDC170 CCDC178 CCDC69 CCDC7 CCDC71L CCDC74A CCDC85A CCN4 CCN5 CCNA2 CCNB1 CCND2 CCNE2 CCNF CCNI2 CCNJ CCNK CCT6B CD109 CD163L1 CD1D CD200 CD302 CD36 CD55 CD68 CD74 CD9 CDC20 CDC25A CDC25B CDC25C CDC42EP3 CDC45 CDC50B CDCA2 CDCA3 CDCA5 CDCA7 CDCA8 CDH11 CDH18 CDH20 CDH23 CDK1 CDKL1 CDKN2C CDNF CDT1 CEBPB CEBPD CELF6 CELSR1 CENPA CENPK CENPM CENPP CENPS-CORT CENPU CENPVL3 CENPW CEP120 CEP162 CEP290 CFAP100 CFAP210 CFAP276 CFAP298 CFAP47 CFAP99 CFD CH25H CHD8 CHDH CHEK2 CHERP CHGB CHI3L2 CHRDL2 CHRM2 CHRNA3 CHST8 CHST9 CILP CILP2 CIMAP1B CISH CITED1 CKS1B CLBA1 CLCN5 CLCN6 CLDN11 CLDN12 CLDN15 CLDN5 CLEC11A CLEC2B CLIC2 CLMN CLMP CLSTN2 CLTRN CLU CLXN CLYBL CMBL CNIH3 CNOT6L CNR2 CNRIP1 CNST CNTLN CNTN3 CNTN5 CNTNAP1 CNTNAP3 COBLL1 COL12A1 COL15A1 COL16A1 COL23A1 COL5A3 COL7A1 COLEC12 CP CPB1 CPD CPEB2 CPED1 CPXM1 CPXM2 CPZ CRABP1 CRABP2 CRELD1 CRIP2 CRIPTO CRYBA2 CRYBG1 CSF1 CSGALNACT1 CSMD1 CSRP1 CSTB CTHRC1 CTIF CTNNA2 CTSB CTSL CTSS CTTNBP2 CUTA CUX2 CXCL1 CXCL12 CXCL2 CXCL6 CYB561D1 CYB5A CYBRD1 CYP27A1 CYP4V2 CYS1 DAB2 DAW1 DCBLD2 DCN DCST2 DCX DDC DDHD2 DDIT3 DDR2 DDX39B DENND3 DENND4A DENND6B DEPDC1 DGCR8 DGKB DGKE DHRS12 DHRS3 DHX34 DIPK2A DIRAS3 DKK1 DKK2 DLGAP5 DLK1 DMC1 DMKN DMXL2 DNAAF11 DNAAF3 DNAAF9 DNAI4 DNAJB4 DNAJC12 DNAJC16 DNAJC2 DNAJC22 DNAL1 DNER DNMBP DNMT3B DOCK10 DOK6 DPF3 DPP10 DPP4 DPT DPYSL2 DRAM1 DRC2 DSC3 DSE DSEL DSG3 DTD1 DTL DTWD1 DUS4L DUSP1 DUSP18 DUSP23 DUSP4 DUSP6 DUSP9 DYNC2H1 DYNLT5 DYRK3 E2F1 EBF3 EDA EDEM1 EDN3 EDNRA EEF1AKMT4 EEIG2 EFHD2 EFNA5 EGFL6 EGFLAM EGR1 EGR3 EHD3 EIF4A2 EIF4E3 EIF4EBP3 EIF4ENIF1 ELAPOR1 ELMOD3 ELOVL2 EME1 EMID1 EMILIN1 EMP2 ENG ENPP1 ENPP5 ENTPD3 ENTPD6 EOLA1 EPAS1 EPB41L3 EPHA2 EPHA3 EPHA6 EPHA7 EPM2A EPOR ERC2 ERCC6L EREG ERG ERICH2 ERO1B ERP27 ESM1 ESPL1 ESRRA ETS2 ETV3 EVA1B EVC2 EVI2B EYA1 EZH1 F10 F2RL2 F3 FABP3 FADS1 FAIM2 FAM110B FAM120A FAM149A FAM162A FAM167A FAM167B FAM180A FAM199X FAM20A FAM20C FAM222A FAM222B FAM234B FAM78A FAP FAR1 FASTKD5 FBF1 FBLN1 FBLN2 FBLN7 FBN3 FBXL2 FBXO17 FBXO34 FBXO5 FCRLB FEV FGD1 FGD5 FGF10 FGF7 FGL2 FHAD1 FHIP2A FIBIN FIGNL1 FKBP11 FKBP7 FLACC1 FLRT1 FLRT2 FLT1 FLT3LG FLVCR2 FMN2 FMNL1 FMO1 FMO4 FMOD FOS FOSL1 FOXA1 FOXA2 FOXF1 FOXG1 FOXH1 FOXJ2 FOXM1 FOXP2 FOXQ1 FOXRED1 FOXRED2 FRA10AC1 FRAT1 FRAT2 FREM1 FRMPD3 FRMPD4 FRS2 FSD1 FSTL5 FTH1 FTL FUT4 FXYD1 FXYD2 FXYD5 FXYD6 FXYD7 FZD1 FZD4 G0S2 GABRA5 GABRE GABRP GAK GALNT12 GALNT14 GALNT15 GALNT3 GALNT6 GALT GAP43 GAPVD1 GAR1 GAS1 GAS2 GAS6 GATA2 GATD3 GATM GBGT1 GCH1 GCN1 GDF7 GGTA1 GK GLCE GLDN GLP2R GLRX GLT8D2 GLUD1 GNA12 GNAI1 GNG11 GNPDA1 GOPC GORASP1 GPC3 GPD1L GPNMB GPR143 GPR149 GPR153 GPR39 GPR4 GPR68 GPR78 GPRASP1 GPRASP2 GPRC5C GPSM2 GRAMD4 GREM1 GREM2 GRIN2D GRIPAP1 GRK5 GRM8 GSTM5 GSTO1 GTF2H2C GTF2IRD2 GTPBP10 GUCA1A GUCY1A1 GYPC GYPE H1-4 H2AJ H2AX H2BC18 H3C6 H4C14 HAND2 HAS2 HCK HCLS1 HDHD3 HEATR5A HECTD4 HEG1 HELZ HEPACAM HERC2 HGF HHIPL1 HHLA1 HIBADH HIC1 HIC2 HJURP HK2 HLA-B HLA-C HLA-DQA1 HLA-DQB1 HLA-DRB1 HLA-DRB5 HLX HMCN1 HMGA2 HMGN2 HMOX1 HMX3 HNRNPA1L2 HNRNPUL2 HOPX HOXA10 HOXA11 HOXA13 HOXA2 HOXA3 HOXA5 HOXA6 HOXA7 HOXA9 HOXB2 HOXB3 HOXB4 HOXC4 HOXC6 HOXC8 HOXD10 HOXD13 HOXD3 HOXD4 HOXD8 HOXD9 HPCAL4 HPGD HPS1 HPSE HRH3 HROB HS3ST3A1 HS3ST4 HS6ST2 HSD17B11 HSD17B2 HSF2BP HSFX2 HSPA12B HSPA1A HSPB7 HSPG2 HTATIP2 HUNK HYAL3 ICA1 ICAM3 ID1 ID2 IDH1 IDH3B IDO1 IDS IER2 IFIT1 IFITM1 IFITM10 IFITM2 IFITM3 IFNGR1 IFT27 IGDCC4 IGF2 IGFBP1 IGFBP4 IGFBP6 IGHMBP2 IGSF10 IGSF22 IL11RA IL12A IL15RA IL16 IL17RC IL1B IL1R1 IL20RA IL20RB IL27RA IL33 IL6 IL6ST IL7 IMMP2L IMPA1 INF2 INKA1 INMT INO80D INPP4B INPP5F INSIG1 INSIG2 INSRR INTS12 INTS2 INTS7 IPO7 IQCB1 IQCE IQGAP3 IQSEC3 IRAK1BP1 IRAK2 IRAK3 IRF6 IRF8 IRX1 IRX2 IRX4 ISM1 ITGA1 ITGA2 ITGA3 ITGA6 ITGBL1 ITPR2 ITPRIP JAK2 JAK3 JAKMIP3 JCAD JDP2 JOSD1 JUNB KANK1 KANK4 KAT2B KATNAL2 KATNIP KAZALD1 KCNA4 KCND1 KCND2 KCNE3 KCNE4 KCNIP4 KCNJ15 KCNK15 KCNK2 KCNK6 KCNMB4 KCNN2 KCNS2 KCTD12 KCTD15 KCTD9 KHK KIAA0408 KIF11 KIF13B KIF14 KIF18B KIF20A KIF22 KIF26A KIF2C KIF4A KIF5A KIF6 KIFC1 KITLG KIZ KLC4 KLF15 KLF4 KLHDC4 KLHDC7B KLHDC9 KLHL11 KLHL13 KLHL15 KLHL17 KLHL21 KLHL4 KLKB1 KMT2C KRT19 KRT8 KY KYNU L1TD1 LACC1 LACTB LACTB2 LAMA1 LAMA3 LAMA4 LAMP1 LAT LDB2 LETM2 LGR5 LGSN LHX9 LIG1 LIN28A LIN37 LINGO1 LIPC LMO2 LPAR1 LPAR3 LPCAT2 LPCAT3 LPIN2 LPXN LRCH1 LRFN5 LRP11 LRP3 LRRC15 LRRC17 LRRC20 LRRC32 LRRC43 LRRC4C LRRC61 LRRC8C LRRK1 LRRN4 LRRN4CL LRRTM1 LSAMP LSS LTBP1 LTBR LUM LURAP1L LXN LY6E LY6H LY96 LYN LYST LZTS3 MAB21L1 MAD2L1 MAFB MALRD1 MAMDC2 MAN1A1 MAN2A1 MAOA MAOB MAP10 MAP3K12 MAP3K20 MAP3K8 MAPK13 MARCHF3 MARCHF4 MARCKS MASP1 MASP2 MBNL3 MC4R MCF2L2 MCFD2 MCM3 MCOLN3 MCTP2 MDFIC MDGA2 MDK MECOM MED1 MED23 MEIS1 MEOX2 MESP1 MEST METRNL MFAP3 MFAP4 MGP MGST1 MIGA1 MILR1 MITF MKKS MKX MLKL MME MMP1 MMP15 MMP16 MMP17 MMP2 MNS1 MOCOS MORN4 MPDZ MPPED1 MPZ MR1 MRGPRF MRO MRPL45 MRPS26 MSX1 MT1E MT1F MT1M MT1X MT2A MTBP MTERF4 MTFR1 MTFR2 MTUS2 MUSK MUSTN1 MXD1 MXRA5 MYBL2 MYD88 MYL3 MYL7 MYLIP MYO1D MYO5A MYOCD NAA20 NAA80 NAMPT NANOG NANP NAPB NARS2 NBPF1 NBPF10 NCALD NCAPH NCKIPSD NCR3LG1 NDC80 NDRG1 NDST3 NEIL3 NEK11 NEK2 NEK5 NEK6 NELL1 NET1 NEU3 NEURL1 NEURL1B NFATC2 NFATC4 NFE2L3 NFIL3 NHLRC2 NID2 NIPAL2 NIPAL3 NKAIN4 NKD1 NKX2-2 NLN NLRP1 NME3 NME7 NOM1 NOS3 NPDC1 NPR1 NPTX1 NPY2R NR2F2 NR4A1 NR4A3 NR5A2 NRN1 NRP1 NRP2 NRROS NRSN2 NRXN1 NRXN2 NSMAF NSUN7 NT5DC2 NT5M NTNG2 NTSR1 NUAK2 NUBPL NUP153 NUP58 NUP88 NUSAP1 NXPH2 NXT1 NYNRIN OAF OBSCN OCIAD2 OGN OLFM3 OLFML1 OLFML3 OLR1 OMG OPLAH OR51E2 ORC1 OSBPL8 OSGIN1 OSR2 OTOGL OXNAD1 OXTR P2RX5 P2RY1 PABPC4L PACC1 PALB2 PALM2AKAP2 PAMR1 PANK1 PANK2 PAQR5 PBK PBLD PCDH18 PCDHB8 PCDHGB6 PCGF6 PCLAF PCOLCE PCOLCE2 PCP4 PCSK6 PCSK9 PDE10A PDE1A PDE3B PDE4A PDE4B PDE7B PDGFD PDGFRA PDGFRB PDGFRL PDK1 PDLIM3 PDPR PDZD2 PEAR1 PELI3 PELP1 PENK PERP PES1 PET117 PEX10 PEX5L PGA3 PGBD2 PGCKA1 PGM2 PGM2L1 PHGDH PHKA1 PHYHD1 PI16 PIAS3 PIBF1 PIEZO1 PIF1 PIGV PIMREG PITPNB PITPNC1 PITX1 PITX2 PKIB PKMYT1 PKN2 PKP4 PLA2G15 PLA2G2A PLA2G4A PLA2G4C PLA2G5 PLAAT1 PLAC1 PLAT PLBD1 PLCB1 PLCL1 PLCXD2 PLD1 PLD4 PLEK2 PLEKHF1 PLEKHF2 PLEKHM1 PLK1 PLK4 PLPP2 PLPP3 PLPP6 PLPP7 PLSCR4 PLXNA2 PLXNB1 PLXNC1 PNMA3 PNPLA4 POC1A POC1B POC1B-GALNT4 POC5 PODN PODNL1 POLM POLR1A POLRMT POM121C POMT1 POMT2 POT1 POTEF POU2AF3 POU2F2 PPARG PPARGC1A PPFIBP2 PPIF PPIL6 PPP1R1B PPP1R3C PPP1R42 PPP2R1B PPP3CB PPP6R2 PRC1 PRDM6 PRDM8 PRELP PREP PRG4 PRIM1 PRKAG2 PRKCD PRKG1 PRKG2 PRLR PRMT2IP PROK1 PRR5 PRRT3 PRRT4 PRRX1 PRRX2 PRSS12 PRSS16 PRTG PRUNE2 PRX PSAT1 PSD3 PSG5 PSMF1 PTBP3 PTCH1 PTGER1 PTGER2 PTGER3 PTGFR PTGIR PTGIS PTGS1 PTGS2 PTH1R PTP4A3 PTPN13 PTPN22 PTPN3 PTPRB PTPRF PTPRT PTX3 PYCR2 PYGB QPCT RAB3IL1 RAB8B RAD51 RAD51B RALGPS1 RALYL RANBP2 RANBP6 RAP2B RAPGEF6 RAPGEFL1 RARG RARRES1 RBM12B RBPMS2 RCVRN RDH13 RECK RECQL RECQL4 REEP2 RELN RELT REP15 RERG RESF1 RFC3 RFFL RFX3 RFX8 RGCC RGL4 RGR RGS11 RGS3 RGS7 RGS9 RHOBTB3 RIBC2 RIMBP3 RIMKLB RIMS2 RIN2 RLIG1 RMI2 RNASE4 RND3 RNF111 RNF125 RNF144A RNF145 RNF208 RNLS ROBO2 RORA RPGR RPL39L RPP21 RPP25 RRM2 RSPH3 RSPO2 RSPO4 RTL1 RTL10 RTL5 RTN4RL1 RTN4RL2 RXRA S100A4 S1PR1 S1PR2 S1PR5 SACK1D SACK1F SACS SAMD12 SAMD5 SAPCD2 SASH1 SATB1 SBSN SBSPON SCD5 SCG5 SCGB3A2 SCIN SCLY SCMH1 SCN2A SCN8A SCPEP1 SDAD1 SEC22C SELENOP SEMA3D SEMA3E SEMA6B SEMA7A SERPINB2 SERPINB8 SERPINB9 SERPIND1 SERPINE2 SERPINF1 SERPING1 SESTD1 SETMAR SFR1 SFRP1 SFXN2 SFXN4 SGCD SGCG SGCZ SGSH SH2D4A SH3BP1 SH3GL3 SH3PXD2A SH3RF2 SHANK1 SHB SHC3 SHH SHISA3 SHLD3 SHOX2 SHROOM3 SIDT2 SIM1 SIRPA SKA1 SKA3 SLC10A1 SLC12A2 SLC16A5 SLC17A6 SLC17A8 SLC18A2 SLC19A3 SLC1A5 SLC1A7 SLC20A1 SLC22A15 SLC22A2 SLC22A3 SLC22A4 SLC25A16 SLC25A20 SLC25A23 SLC25A27 SLC25A37 SLC26A11 SLC26A2 SLC27A3 SLC29A3 SLC2A3 SLC35A5 SLC35D2 SLC35G2 SLC37A2 SLC38A10 SLC38A2 SLC38A4 SLC38A6 SLC38A9 SLC40A1 SLC41A3 SLC43A1 SLC43A3 SLC45A1 SLC48A1 SLC49A3 SLC4A8 SLC52A3 SLC5A7 SLC6A15 SLC6A4 SLC6A8 SLC7A1 SLC7A10 SLC7A3 SLC7A7 SLC7A8 SLC8A2 SLC9A6 SLC9B2 SLFN11 SLIT2 SLIT3 SLITRK1 SMAD6 SMARCA1 SMCO3 SMG5 SMG7 SMN2 SMOC2 SMPDL3A SNAI2 SNAP25 SNPH SNRPB2 SNX13 SNX24 SNX32 SNX9 SOCS1 SOCS3 SOD3 SOSTDC1 SOWAHD SOX12 SOX18 SPAG17 SPAG5 SPATA9 SPC24 SPC25 SPHK1 SPHKAP SPIN2A SPIN4 SPINK5 SPON1 SPON2 SPRY2 SPTSSB SPX SQOR SRRM3 SSTR1 ST18 ST3GAL5 ST3GAL6 ST7 ST8SIA5 STAMBPL1 STAR STAT5A STC1 STEAP1 STEAP2 STOM STPG2 STRIP2 STX7 STXBP5 STXBP5L SUCO SULF1 SULT1A4 SULT1E1 SVEP1 SYNE3 SYNGR1 SYNGR2 SYNPO SYPL2 SYT7 SYTL4 TAC1 TACR1 TAF2 TAF4B TAFA2 TAMALIN TATDN1 TATDN2 TBC1D2 TBC1D22B TBCD TBX1 TBX15 TBX2 TBX3 TBX4 TBX5 TBXAS1 TC2N TCAF2 TCEA3 TCF19 TCF21 TCIM TECPR2 TEK TENT5C TERF1 TERT TEX29 TFAP4 TFPI2 TFRC TGFB2 TGFBR3 THAP1 THAP9 THBS2 THNSL2 THRB THSD7A TIAM1 TIGD2 TIMM8A TIMP1 TIMP3 TINAGL1 TIPE1 TIPE3 TK1 TLCD3A TLE2 TLN2 TLR4 TM4SF20 TMC6 TMEM119 TMEM130 TMEM140 TMEM156 TMEM164 TMEM176B TMEM179 TMEM200A TMEM200B TMEM204 TMEM220 TMEM243 TMEM25 TMEM63C TMEM88 TMEM91 TMEM97 TMTC2 TMX4 TNFAIP3 TNFAIP6 TNFRSF10A TNFRSF11B TNFRSF14 TNFRSF21 TNFRSF8 TNFRSF9 TNFSF15 TNFSF18 TNNT1 TNNT2 TNRC18 TNS2 TNS3 TNXB TOM1 TOP2A TOR1B TPBG TPH2 TPST1 TRANK1 TRDMT1 TRERF1 TRIB3 TRIL TRIM27 TRIM29 TRIM38 TRIM6 TRIM61 TRIM7 TRIM71 TRMT1 TRMT1L TRMT61B TROAP TRPC3 TRPC5 TRPC6 TRPV4 TSHZ1 TSHZ2 TSLIG3B TSLP TSPAN11 TSPAN5 TSPEAR TSPOAP1 TSTD3P TTL TUB TWIST1 TWIST2 TYMP TYMS UBE2C UBE2E1 UCHL3 UHRF1 UMAD1 UPF2 USF3 USH2A USP19 USP24 USP27X VANGL1 VASH1 VASN VCAM1 VDR VEGFD VENTX VEPH1 VIT VPS37B VRTN VSIG10 VSTM4 VTN VWA3A VWC2 VWDE WASF3 WDPCP WDR19 WDR37 WDR59 WDR62 WDR81 WDR86 WFDC1 WNT2 WT1 XAF1 XG XPNPEP2 XRN1 XYLB XYLT1 YARS2 YDJC ZBTB41 ZC3H18 ZCCHC3 ZCCHC4 ZDHHC1 ZDHHC17 ZDHHC8 ZFAT ZFHX4 ZFP30 ZFP36 ZFP42 ZFP69B ZIK1 ZKSCAN1 ZKSCAN3 ZMAT4 ZNF114 ZNF133 ZNF222 ZNF23 ZNF236 ZNF317 ZNF319 ZNF367 ZNF37A ZNF395 ZNF396 ZNF398 ZNF418 ZNF433 ZNF45 ZNF486 ZNF496 ZNF497 ZNF503 ZNF512 ZNF521 ZNF558 ZNF565 ZNF569 ZNF574 ZNF585A ZNF586 ZNF587 ZNF587B ZNF621 ZNF658 ZNF669 ZNF697 ZNF699 ZNF721 ZNF749 ZNF778 ZNF780B ZNF789 ZNF792 ZNF816 ZNF846 ZNG1E ZRANB1 ZUP1 ZWILCH ZYG11B
